Paper: PMC10099382
Gene lists read by software from the paper's tables and supplementary files (Rummagene). Names were converted to human gene symbols, whatever the organism studied; row order is not kept.

Column: TRA-23-568-s001.xlsx-Munka1-Unnamed_3
Caption: and homotypic fusion and does not cause early crinophagic degradation of these granules (Table **S1**)  Table S1  Click here for additional data file
Genes (39): BET1, BET1L, BNIP1, GOSR1, GOSR2, SEC22A, SEC22B, SEC22C, SNAP23, SNAP25, SNAP29, SNAP47, STX10, STX11, STX12, STX16, STX17, STX18, STX19, STX1A, STX1B, STX2, STX3, STX4, STX5, STX6, STX7, STX8, USE1, VAMP1, VAMP2, VAMP3, VAMP4, VAMP5, VAMP7, VAMP8, VTI1A, VTI1B, YKT6
